Gene lists read by software from the paper's tables and supplementary files (Rummagene). Names were converted to human gene symbols, whatever the organism studied; row order is not kept.

Genes (9): LDHB PPA1 PCK1 HMGCS2 HADHB APOA4 CHCHD10 MT3 GAPDH
Column: mmc1.docx-0-Gene

Paper: PMC9449860
